Paper: PMC7026054
Source: Rummagene, which extracts columns of genes from supplementary tables. Genes are given as human symbols even where the study used another organism, and not in the table's order.

Column: 41398_2020_724_MOESM1_ESM.docx-22-Unnamed_2
Caption: = 3171. These scores were used as input variables in subsequent statistical analyses. Figure **S1**  Supplementary materials
Genes (15): ANXA4 AP2S1 ASRGL1 ATG10 CD14 COG7 ENO4 GPT PPP4R3A SF3A1 SMARCAL1 TMEM184B ZBTB7B ZNF282 ZSCAN26

Column: 41398_2020_724_MOESM1_ESM.docx-23-Regulated_gene
Caption: = 3171. These scores were used as input variables in subsequent statistical analyses. Figure **S1**  Supplementary materials
Genes (15): BTN3A2 CFDP1 CSF3R EVL HLA-C IL18RAP ILRUN KANSL1 MED15 PLEC PTPN13 RABEPK SAMM50 TMEM154 UMPS

Column: 41398_2020_724_MOESM1_ESM.docx-25-Gene
Caption: = 3171. These scores were used as input variables in subsequent statistical analyses. Figure **S1**  Supplementary materials
Genes (8): CPNE1 DCAKD NMT1 PLEKHM1 SEC14L4 SLC35A4 SRA1 UBE3C
